Paper: PMC8690928 (part 2 of 7)
Source: Rummagene, which extracts columns of genes from supplementary tables. Genes are given as human symbols even where the study used another organism, and not in the table's order.

Column: thnov12p0459s4.xlsx-Sheet1-Unnamed_27
Caption: Supplementary dataset 2  Click here for additional data file
Genes (2039): BOC, IKZF2, RTL4, CAMK1D, BMP2K, GBF1, ZBBX, CARD14, PLGRKT, DCAF10, GCSH, NELL1, VSTM4, CDK12, SWI5, WWOX, GNAI1, AOAH, UGT2A3, ADGRB1, DLX4, PBX4, PALM2AKAP2, CEP164, ADD2, LRRC49, UBR4, TLK1, NETO1, PLEKHM3, ENKUR, AOC1, HUWE1, MIIP, ATP11A, ABHD18, PLD5, THUMPD2, TNFSF14, BMPR2, MIER2, RAD51B, APOO, FGD5, NYAP2, FBN2, SLC16A10, PRIMPOL, CFAP74, ACACA, SETX, GMDS, PRDM16, PTPRZ1, BNIP3L, KLHL6, CORIN, UBE2J1, CTIF, CLIP4, CAPN2, ADGRL3, TBC1D8, CCDC149, GREB1, CNKSR3, FGGY, RANBP17, C8orf34, MISO1, AFG1L, MAPK10, AGPAT4, IQANK1, CCDC175, GADL1, IKZF4, PRKACB, WWC2, FGF10, FYB1, PRPS1L1, EMILIN2, CFAP77, ZNF212, AIG1, NEK10, SCHIP1, IGSF3, NTN4, HYDIN, PRKAG2, PIK3R3, RERE, CCDC141, KIF16B, VDR, SPOCK1, EXD1, C6orf89, SPATA2, PPP1R13B, DMAC2, PPARGC1A, SLCO3A1, PLCB4, MBD5, KDM2A, ZNF329, SPPL3, CCDC170, PRMT9, SYNE1, FAM168A, PRDM9, NUP155, CDC42BPB, ASAP2, ZNF236, ENTREP1, RAB3IP, IL1RAPL1, FBP1, COX7B2, TUSC3, FBXO28, CXCL13, OCA2, RXRG, IL3RA, RBFOX1, ME1, DOCK2, STX6, CTNNBIP1, CATSPER4, VPS33B, SLC26A5, WDR37, ANKRD30A, SNX30, KIF14, GABRG1, TLL1, PTEN, SWT1, ZNF385B, ADD3, PRKG1, SENP5, FAM120B, CCDC146, SNAP91, PPP2R2B, DAB1, PITPNC1, CCDC126, SPOCK3, ARHGEF10, DPP6, TOM1L2, PCDH11Y, LALBA, RAF1, CSNK2A2, TNFSF18, ABCC11, NOA1, EGFR, MRAP, PLA2R1, SEMA3C, TP73, JHY, MAG, RFK, MACF1, NLRP2, TCF7L2, PPEF1, TOMM20L, PDGFRB, LRBA, RNF220, NPHP4, RYR3, LPP, LNX1, P4HA3, DTD1, ATXN7L1, GNB1, FBXO42, BCL11A, KIF12, SLC43A2, ATAD3A, SMC5, GATAD2B, PTCH1, LHFPL3, GRM1, PLEKHA5, FOLH1, IL7R, IGFBP4, MAD1L1, POLA1, KCNH1, TTLL11, MS4A14, SMOC2, LPIN1, PHACTR2, SAXO1, ALKBH5, CHRDL1, PCDH15, SHISAL1, HTR2C, MCCC1, GABRB2, PKD1L1, MMP17, FAM161A, SPACA1, USP44, SUFU, PPM1H, HS2ST1, CSGALNACT1, MSH4, RBL1, EPHA3, SLIT2, DSTYK, GUCY1A2, EPB41L4B, TCERG1L, GRIN3A, IGF1R, VPS35L, WDR49, GLIS1, LMAN2, OSTF1, SGCG, LARGE1, VEPH1, STXBP5L, NAALADL2, ROR2, MAML2, PDXK, HAPSTR1, IQCK, ATP8A2, MECOM, OBSCN, CCDC85A, LSG1, CBFB, TNFRSF11A, ATAD2B, CYP7B1, GPR107, ZNF420, CDH12, PPFIBP1, FHIP1A, ABCA4, MLC1, CNTNAP5, LPAR1, SLC25A45, USP30, APOA5, RPS6KA5, GRM7, TEX11, GALNT9, GALNT18, DTL, LETM1, CPQ, FARP2, SLC49A4, KLK6, NTM, ECT2, NRXN3, NELL2, CSTF3, OCRL, TENT5D, CACNA2D2, PIWIL3, CYP2S1, THBS2, ZFPM2, HELZ2, ZC2HC1B, ZMYND12, PLEKHA2, NRG3, KIF7, DOCK8, ABCA13, PREX2, ARL6IP6, SLC35F1, MGAT4C, FCER2, DEPDC5, SSBP4, RPGR, RAP1A, KATNAL1, ACTG2, USP43, SLC32A1, ZPBP, PIK3CG, CYP2E1, CPT1A, ARB2A, TMEM131L, PHF8, SCG5, RPH3A, PGC, NAALAD2, ARHGAP5, FRMD5, RBMXL3, PCCA, URI1, IL4R, IL33R, NECTIN3, ITGB5, ANGEL1, NTRK2, AGXT, KLHL13, ADGRB3, NUP210, ASCC1, STX3, OGFOD3, TRERF1, ALS2CL, ARPC1A, EIF4G3, USP32, FRYL, PCGF3, COL1A2, KCNMB2, IPO11, CPNE5, RGPD3, THRB, KLHL42, PBRM1, GLB1, ATM, CNGB1, DNAH11, SMURF1, TMTC2, JAZF1, ASMT, LIN52, MGRN1, PLCZ1, TRDN, BRCC3, CNGA3, CSMD2, DOCK10, LDAH, EHBP1, SOX5, OSBPL10, IMPG1, PHETA1, NEXMIF, STXBP4, FHIT, CHRNA4, FAM185A, AP3B1, GPC6, SAMD12, ALPG, ECE1, RABGAP1, PTPRD, MYH13, SLC9A9, EPB41L5, ATCAY, KIF2C, FMN1, MCC, IL23R, ADAMTS4, ABCB10, PIGU, PTPRM, FER, RASA3, VIRMA, MEIS1, SPNS2, APOBEC1, PTGIS, ZFAND3, EVA1A, ACAT1, RPS6KA2, TRPC7, ARHGAP21, PCSK6, DCC, FBXL13, RBM19, TSHR, GSTCD, UGGT2, PDE8B, TRAPPC9, CLSPN, PLEKHG1, TBC1D1, ANO2, GALNT15, TMEM156, SH3BGRL2, NFATC2, ITGAM, CDKAL1, TMC1, EXOC6, ARCN1, ARHGEF15, EPHA10, BOK, UNC13C, MRTFA, SPRED2, ANKRD13C, DDX10, ADAM18, FAM227B, DEPDC1B, TRIO, NDUFAF5, MAMDC2, DRC7, PDE10A, SUGCT, MEI4, FOXN3, LYN, SPEF2, EYA4, EFCAB6, MTMR2, CLEC4F, PTCHD4, LRRC9, SCNN1B, CUL3, LAMA2, RAB10, PACRG, ZNF75D, LYPLAL1, ESS2, LYPLA1, ENOX2, COL4A4, FUT8, TARM1, CPNE8, CD3G, DNAH5, CALCRL, CAMTA1, HS3ST3A1, TRPC5, MON2, ARSG, PRKACA, DYNC1I1, MPDZ, COBL, TPTE2, POLR3K, FAT1, ITGA2, MAN1A2, SDK2, RASA1, ZNF43, H2BC18, RS1, NKTR, GLG1, ZRANB1, GLI3, ZNF492, GRID1, HTR3B, ATRX, KSR2, CUX2, CLMP, TMEM132D, GLIS2, SLC2A6, PYY, CAB39L, DPP10, CLNK, PKHD1L1, FSHR, CFI, LAMC3, GBA3, HSP90AA1, PALLD, SPAG17, MYT1L, PARG, TIMP2, PDE1A, ST3GAL3, ERC2, RNLS, PPP3CC, SNRNP70, CRIM1, UXS1, RIC1, EFCAB13, PARN, POM121, TIAM2, MAPKAPK3, ANO3, CACNG4, ATP8B4, ZNF560, CFAP46, FREM3, TLK2, SKI, HS3ST4, PCLO, TMPRSS12, POGLUT1, WASF1, OPHN1, GIGYF2, FCGBP, ULK2, DRD2, COL22A1, KDM4C, UBR3, MRPL33, LRRC4C, TTC34, DTNB, CDH23, KCNQ1, DCHS2, DHRS7B, ANKRD30BL, IGSF11, OTUD7A, FSTL4, NFIC, PLCG2, TSHZ2, PLCB1, COPS4, ERBB4, RNF128, CACNA1C, CHD6, ABTB3, DIAPH3, TBX22, PDCD10, NPSR1, DHX36, HCN2, XKR4, KIAA1328, SPATA6, ATP2C2, ALDH1A2, TNN, PHACTR1, DNAH9, NUP107, MLLT3, A1CF, ENTHD1, TIMD4, DTNA, WBP4, PTPRT, IDO1, TAFA4, RAB22A, DAPK2, SPA17, DDI2, PPM1K, APLP2, NR1H4, GPD2, PI4KA, CACNA2D3, RFC4, AP2S1, SDC1, ARHGAP44, ADAM2, SLCO6A1, DPH7, BCAT1, DMRT1, RNF31, SAMHD1, TK2, PKD1L3, ZNF331, ARPC5L, DYNC1H1, ADAM17, RPTOR, CMTM7, VAV2, AMPD1, MTM1, VAMP7, PRUNE2, SPEN, FZD9, PPP2R5C, SCAPER, C17orf67, SIPA1L3, PPP2R5E, MTA3, SLC6A15, USH2A, XRRA1, PLXNA2, STPG2, EPHB1, IQGAP2, DCLK1, INSR, TMEM135, FHDC1, RBMS3, EXOC6B, CDH13, OSBPL3, UBE2G1, PRKG2, MICALL1, MLXIP, CYP39A1, RFC2, DIP2C, CFAP20DC, AGRN, MRC1, RYR2, FAM117B, TFAP2D, ST18, CRK, GNE, CLOCK, CNBD2, AXDND1, DSCAML1, COL11A1, KCNH8, GRM3, ARRDC5, ASAP1, MTMR7, DOCK5, STIL, DNAJC3, CFAP299, MVB12B, CFD, HDAC4, AGO3, RCBTB2, TNIK, LAMA1, CSNK1G1, ATAD3B, TBC1D5, VGLL4, SRRM3, DDX60L, SHTN1, SLITRK3, TRIM24, ADGRL4, GNAL, RALYL, ZNF277, TBC1D8B, PHAF1, EIPR1, ADAMTS2, BCL2L13, OR2T33, ESPN, PARP15, MKRN3, PPP3CA, VPS13A, WAC, SCIN, KBTBD2, RBFOX3, RNF103-CHMP3, GRIK2, TAFA2, LRRTM4, NID2, BACH2, RRP7A, PLSCR5, ARHGEF4, HS3ST5, JAKMIP1, HAVCR1, GABRB1, REPS2, PDE3B, EPG5, GABRA6, CYP2U1, NCAPG2, RIPOR1, TACR3, CIT, DCAF6, CTXN1, PIEZO2, PRIM2, KHDRBS3, NBEAL1, MAGED1, CADM3, GALNTL5, GAS7, DDX59, FUT9, THSD7B, ITPR2, PDGFC, RAB3C, ZNF708, ANKRD17, CEP170, RNH1, PHACTR3, NRXN1, TMEM163, KCNB2, RBM39, CATSPERE, GABRG2, SEMA5A, CUX1, TPO, NFU1, CHDH, ADCY2, RAB37, RFX3, PTPRN2, VAPB, PPP1CB, YTHDF3, TECRL, SHANK2, TGFA, NLGN1, AFF3, GALNT13, FARP1, RGS22, RGS6, MROH9, ITIH6, PPP4R1, ZNF232, SKAP1, FAM20B, EGF, ABCB1, SLC4A10, ACBD6, AFF1, KHDRBS2, CHKA, ACO2, GRK3, RALGAPA2, KLHL28, RFX2, NFATC1, SGK1, PALS1, VWF, INPP4B, CDCP1, DMD, TMEM45B, PPAT, TBC1D22A, MALRD1, NR6A1, VCX, NEB, LRMDA, TSPAN15, VWA8, SEMA6D, GRID2, SOAT1, NKAIN2, TRHDE, CBLB, CALN1, SEL1L2, CFAP251, NPTX1, FOXK1, AKAP13, PDXDC1, ANKRD62, ATP5F1C, BPIFA3, TTC17, TRARG1, SMR3B, SHC2, IL1RAPL2, FBXW10, ACTR3B, TUBGCP4, C5orf63, MYOM3, RGPD1, NF1, ELMO1, LYPD1, GPR176, PHLDB2, SCAMP1, OXSR1, NAA11, ESR1, PLPPR1, DRC1, EGR3, PRDM6, RPS6KB1, CP, RPS6KA4, PPARG, RAPGEF4, SLC3A2, ABCB8, SPON1, SYT14, TRIM44, MICAL2, GINS1, AHRR, SYN2, ENTREP2, SLC66A2, ATXN1, ASRGL1, RCAN2, COL23A1, SLC25A21, AKNA, VIT, LCK, GRM8, ABTB2, PTPA, SLC6A3, NPIPB3, PNPLA7, TEX10, ANTXR2, NUCB1, HOXD11, RNF180, ZMAT4, EXOC5, GAD2, HS6ST2, PDZRN4, ANK3, RBM6, AMZ1, TINAG, LEPR, FKBP5, SDHC, IL15, FBXL14, TMEM184B, MMP16, PDE5A, OIP5, GFM2, SLIT3, PIK3R1, POFUT3, NMS, ZFP41, ACSM1, HERC1, PLA2G3, SYTL4, ANAPC1, NEK2, ARHGEF38, C5orf22, ORC5, ADAMTS16, TMEM202, ATP12A, HIPK2, PRKAR1B, CERS2, SP4, ADCY8, ASH2L, PIKFYVE, SMARCC1, TRIM38, MYH15, ZDHHC14, UST, ROBO2, RPS6KC1, FGF12, ZBTB38, LINGO2, CDK6, MBOAT7, TRIM58, EML6, CNTN6, GRIA4, C2CD3, INTS9, ARL15, KCNE1, SGSM1, SERPINA3, SMC1A, CSRNP3, ELF1, RIMS2, UNC79, RIT2, HIBCH, EVI5, CCDC91, POPDC1, CSMD1, CRNN, CDKL5, HPSE2, LMO3, TNNI1, SH3GL3, CCDC30, AP1S3, EXOC4, HMCN1, GUCY2C, ATP11C, GALNT10, C1orf159, TMTC1, GOLGA8S, CTTNBP2, CIMAP1D, RSPO3, TMEM151A, CADPS2, COLEC12, TSKS, CELF5, SLC12A2, SLC7A1, TTI1, SEC11A, LUZP2, TKTL2, RDX, KCNA6, CGNL1, MYO1B, APTX, SENP7, CLEC1B, IL22RA1, LARS2, VPS41, PKIB, ZNF347, ATP10D, DOK6, NIBAN1, PARD3B, CLIC5, ATRNL1, ARHGAP11B, AIMP2, HSD11B2, ZNG1F, TOX2, SKA3, CDC20B, CSMD3, MRNIP, CDK14, FNDC1, KLHL4, ALPK2, ABR, RAB38, SLC13A4, SCD5, ADAM29, SLC2A3, SLC35F3, ENPEP, F8, PRPF38A, ZC3H3, SRRM4, ESYT2, ADGRG4, TENM2, KIRREL3, SLC9A3, ATP6V0D2, HRH1, C12orf42, VCPIP1, RNF8, RBM4, CELF4, BAZ2B, STX8, GATB, NALF1, ATL3, TRABD2B, LRRC1, GTF2H5, PUDP, CAV2, TBC1D12, XRCC6, PTPN3, MCTP2, LMLN, NFIB, DLGAP2, GPC3, ZNF705B, MKLN1, SYNPR, PLG, LCLAT1, ARHGAP10, RCL1, ASPH, AP2A2, FSTL5, FDFT1, PDE7B, AHR, WWP2, MTUS1, LILRA4, ATF2, STK3, HS6ST3, TOX, SCN3A, MYO1F, NRG1, RASGRF2, NOS1, RNF4, GNA14, SLCO1A2, NKAIN3, KLHDC4, PIK3C2G, FAM241A, ZBP1, TRPV4, CDH18, FOXP2, CDC73, SLC68A1, ST8SIA1, VTA1, FAM76A, ST6GALNAC5, TTC39C, HDAC9, CHCHD6, IQCB1, FBL, TBC1D31, U2AF2, CFAP47, TARP, USP9X, AMMECR1, COL6A2, ARHGAP18, KCNK13, POLR3F, ADGRL1, SPICE1, NEK1, TMEM217, KCNK3, TMEM132C, DENND1A, HTR1F, PTPRO, RAP1GDS1, CCNL2, DIS3, ALG9, PAX4, L3MBTL4, WWC1, NLGN4X, GYPC, HCAR1, NCK2, ZNF713, MYO7B, TATDN3, SMYD3, TNFRSF21, APOD, ZFHX3, ZNF513, MYO9B, NCALD, ACSM2B, TFR2, CHAF1A, DSN1, NBAS, PANK3, CACNB4, SPATC1L, SLC9A7, EDIL3, PTPDC1, ZNF343, USP25, EXO1, PCSK5, PLEKHA7, CHRNB1, SORCS3, CCDC73, CDH9, PGGT1B, SCN8A, CHRNA7, ENPP1, FILIP1, CYP19A1, GNAO1, NOL4, GPR143, MSR1, KIF25, RAD21L1, NPRL3, YES1, PDS5B, PEPD, TAFA1, CADM2, NUP58, GRIA2, TAB3, AKIRIN1, PSD3, GRAMD1B, MEMO1, BRINP1, CAMKMT, ATP10B, NAV2, ALOX5AP, STAT4, RELN, TNFAIP8, EPB41L3, PRKCA, HGF, FAF1, ZNF585B, USP8, CASZ1, MGA, PRKCE, KCNH7, TBX20, TMEM9, PPP2R3A, GAS2, STYXL1, NLRP5, TBC1D9, PARVB, ZSCAN25, ADARB2, PPP1R12A, MYO1D, WDR7, F13A1, SCAI, ADGRG7, ZDHHC18, CLEC17A, MAGI3, PTPRR, KCNJ12, MYO9A, TFB1M, CLCN3, CACNG3, ANKRD31, PPP1R1C, LAPTM4B, TG, KATNIP, AFG2A, OPCML, SV2B, ANKRD28, ARHGAP30, KCNK10, SLC2A5, BRD4, IFT52, PRSS57, KYNU, ARHGEF10L, GGCT, LRP1, PLOD1, CPA6, ADCY1, DOCK3, ZMPSTE24, CNTN1, FAM204A, RTN1, ZRANB3, APBA2, MYO10, ABHD17C, ADCK1, JARID2, SLC71A2, ZCCHC4, TP63, KIAA1958, PKD1, KHDC4, MADCAM1, KMT2C, VNN1, B4GALT6, LEKR1, SMAP2, SLC14A2, PPIC, TMEM150C, SPI1, CNBD1, PDE3A, RGS20, VCL, SLC38A9, FAM91A1, LSP1, MMP24, CELSR1, ITPRID1, RAPGEF5, PKHD1, CNTNAP3B, WSCD2, PPIP5K2, QTGAL, CLIC2, HSF2, PTPN9, NTN1, BTBD9, EYS, ZNF735, NEK5, SYT1, DOP1B, CDH19, MYO1E, MSRB3, C6, S100Z, CHCHD3, GTF2IRD2, DIS3L2, DSCAM, WRAP53, LSAMP, ARHGAP42, EPS15L1, CAMK4, BAZ1B, FLT3, SKAP2, CYP4Z1, TFPT, GOLGA8N, EMSY, FAM153A, LTBP1, CCDC3, ATP8A1, ZNF804A, XXYLT1, STK10, CHN2, FSIP1, RBM23, GRHL3, FSD1L, PACSIN1, SYT6, MDGA2, IGBP1, HECW1, RAB27B, GRAMD1C, KLHL1, SPAST, JMY, SLC24A3, DEMA1, ERBIN, AGBL2, ZSWIM6, THSD7A, CYTIP, NCMAP, ZBTB16, MAP3K4, PGBD5, ANKMY1, EPHA6, RABGAP1L, FA2H, CORO2A, SORD, SCAMP5, CYSTM1, PCDH7, RALGPS2, ELP4, NOX4, C8orf74, ST6GAL1, CACNA1B, GRIA3, GPAT4, FGF14, DENND1B, PIP5K1A, PLCH2, ACSM4, MUC16, NMU, ALG1, UQCC1, COBLL1, FAM120C, SLCO2A1, ADGRV1, ZNF804B, PRKCZ, ERH, RUNX2, ITGBL1, IDO2, ROBO1, PRRX2, NFAM1, SCFD2, PDS5A, EDA, RIMKLB, CYP24A1, RHPN2, DYNC2H1, NBEA, MYO18B, NRIP1, GARIN2, TPST1, DRC2, PCDH9, CHM, SLC15A1, CSRP3, CPEB2, TDRP, NFATC3, ZNF254, UNC5C, CEACAM5, ABI3BP, FNIP2, DNAH14, CACNA1D, QTMAN, OR9Q1, ZFP14, LYPD6B, NPC2, KCNC2, DACH2, ZNF425, LCOR, ENPP3, FRRS1L, RSU1, SVIL, AK5, GAS2L3, FGF13, TCF24, TTC28, SMIM17, CCSER2, FBXL7, CRPPA, DELE1, HCN1, EMCN, ARHGAP32, TRIM77, IL16, GABRA1, HCK, MYO3A, PXDNL, CARD11, ANKS1A, SLC16A14, PRR5, CPEB3, ARHGAP24, SGSM3, NDRG3, LRP1B, SGCZ, LRFN5, NOL3, SACK1B, TENM3, TECR, HSF2BP, SGMS2, SNX29, TET2, PSPC1, GTF3C5, ARPP21, AGBL1, RIMS1, MTUS2, PTPN11, SVOPL, SLC30A7, ANKFN1, SIN3A, RNF150, INPP5D, PPP3R2, SGPP2, AKAP1, CCSER1, TDRD3, KIF13B, RSRC1, TTLL5, SEMA3A, PRR16, NCAPD2, RAI1, SDK1, PEBP4, ING2, BCAS3, TMEM232, RRP1, SVEP1, ZNF98, TRPC4, AQP12A, MEOX2, CPNE4, NCOR1, S100PBP, MYLK, CD36, FERRY3, RBM44, SEZ6L, CAPN13, MNAT1, GALNT17, SORCS2, SMAD2, ERC1, RADX, MCPH1, HACE1, ADGRD1, LRRC20, NPAS3, SNTG2, RASSF9, CA10, SHISAL2B, KCNH5, ECSIT, BNIP1, ZNF799, RERG, BMPER, CBFA2T3, KIRREL1, VIPR2, MED13L, TECPR1, FAR2, KCNQ5, BANK1, POLN, ENTPD4, ANGPTL5, TASP1, PDE4D, RNF13, ARK2N, SNX31, COL4A5, OR51B5, PRKAR2A, AFAP1L1, GNB4, HTR4, SEMA3E, KIF26B, DSG1, UTY, FLT1, KIR2DL1, C1GALT1, UBAP1, DLG2, SHISA9, GIN1, ANGPT1, NHSL1, IPO9, RIN3, FAM170A, ASIC2, SNX1, SYK, FANCD2, ARHGEF28, ZDHHC3, ATP9A, PGBDF, VSIG10L, SAP30L, SLC39A12, TP53, KRTAP10-7, CHST8, TLR2, DCDC2C, DNAH12, MCF2L2, FOXM1, NAV3, VTCN1, UNC93B1, DNAH8, GREB1L, SORCS1, MOB2, SH3BGRL, IMMP2L, DHTKD1, ABCG1, AGAP1, IRS1, EGFL6, IGF2BP3, TACR1, GHR, CD8B, NKD1, GALNS, PTGER3, DLGAP1, CDK8, MTHFD1L, DDX11, HBS1L, GLRA1, ZNF479, CLEC9A, DNAJB14, ROCK1, SH3TC2, PATJ, CREB5, CNTNAP2, KCTD8, NPIPB6, ANO4, MACROD2, SHISA7, MED15, BBS9, MEGF8, UBE2O, C12orf56, SLC22A25, CDH4, HUNK, LSM14A, ANKS1B, WDR25, SRD5A2, MALT1, EXT1, PCDH11X, ANO1, IQSEC2, CTNNA3, FER1L6, ANO10, ZBTB8B, CDH11, COP1, GABRR1, TENM4, SLC24A2, GLRA3, EHBP1L1, UTS2B, ATP6V1G3, DENND5A, ASTN1, RORB, ARNT, RXRB, PPP2R5A, LANCL3, SHLD1, SSB, COL5A1, KDM4B, HLCS, GPHN, PHLPP1, PRKCB, TUBA3C, KATNA1, ZNF827, OTULIN, ADGRF1, TOP3A, RBPMS, ADGRF4, NTRK1, POTEE, DPP4, URB1, SYCP2L, PLD4, CADM1, SASH1, SPEG, LYRM4, UBR1, GNA12, FTO, ZNF407, FGF1, DNAH7, PTPRG, KCNQ2, ST6GALNAC3, SCN11A, AJAP1, ARHGAP15, KANK4, PDE4B, LPCAT1, GABRG3, STIM2, TPTE, RRP15, B4GALNT3, SLC34A2, ELAVL1, SPINK6, FNIP1, PRKN, SERPINB7, CDK7, LGSN, UBTD1, CNDP1, FNDC3A, CDH7, INPP5F, ASXL2, ASIC5, SLC38A1, LHX3, SPIDR, TMEM65, PGAP2, IL17RD, FBXO16, XYLT1, PDE1C, CRY1, FRMPD4, MAPRE1, KLHL29, ZNF142, PDSS2, DAPK1, BTBD16, CNTN5, DENND4A, TESK2, ACACB, NREP, SMC1B, PGPEP1L, INTS14, TASOR2, POTEG, RALA, SPMIP2, MET, SERINC5, ARID1B, DDHD1, SNX27, COQ5, EFCAB3, UNC5D, DNAJC1, ADAMTS12, PGA5, GDA, ZC2HC1A, ABCB5, FAM9A, PLCE1, WDR93, ZNF584, ZFP64, DNAH3, WDR70, SPAG16, YIF1B, TGFBR3, PLSCR2, MCF2L, TMCO4, EPHA8, RNF43, CHODL, OSBPL1A, RSL24D1, TMEM71, CORO1C, PCDHA10, PLXDC2, FOXP1, ABCC4, SETBP1, CCDC158, C2orf76, ULK4, STX1A, PAPPA, TEAD1, SPINK5, CSNK1E, PRKCQ, SH3D19, CCDC148, SCN9A, COL26A1, NRG2, SRPK2, KAZN, HDAC2, SLC5A12, GPATCH2, NFAT5, XIRP2, SKA2, CCDC127, SLC44A5, CABIN1, ZFYVE28, NDUFV3, CHSY3, STK4, DGKB, LDHC, SYN3, DPYD, SLC24A4, GTF2F1, CIB4, BRD1, OTOF, RAVER2, TEX101, RGS18, TNS3, CACNB2, SLC9A4, PPEF2, RPL3L, OLA1, COL18A1, MYO5B, ARFGEF1, FAM20C, ZNF451, MAST2, VARS1, ENOX1, LGR5, SLC25A13, DKK2, ACVR2A, TM2D1, TACC1, THSD4, ADAM12, PPP1R14C, NPAS2, MYO3B, MAP2K5, KCND2, MGAM, ZFAT, ABCA2, OSGIN2, ADAP1, THEMIS, TMEM230, GPC5, CTNNA2, IGF2R, LRRC7, FGF5, KIAA1217, CCBE1, TACC2, GALNTL6, NALCN, PPP2R2C, CYP4F11, PDE6D, TMEFF2, TRPM6, PLEKHM1, PTPRJ, ABHD12, MS4A4A, RBBP8NL, MAGI2, SH2D4A, MYO6, ACSBG2, FAM81B, CIROZ, GPLD1, VTI1A, P2RY8, HMGN5, PTPRS, FOCAD, DAPP1, CNTN4, PLAGL1, PPP1R3A, ZNF782, SNAI1, MYRIP, SLC25A43, GBX1, ZNRF1, TMPRSS15, B3GNT3, ADGRG1, ARHGAP40, PHKB, GRIP2, CAPRIN1, POLR3B, TGFBR2, AIM2, ENPP2, LPL, FBXO10, SEMA3F, EBF1, DIAPH2, SHISA6, SOX6, PIWIL2, SPP2, BNC2, LAMP3, VAV1, TYW1, SLC41A2, CD38, IYD, C10orf67, DCDC2, MTOR, CAPS2, ACOXL, CLCN6, NBPF8, ZNF557, SPOCD1, ADAMTS20, PDE2A, TYR, CRTAC1, COG7, TBC1D32, GDPD4, TBL1Y, DPY19L2, SND1, AGBL4, SNX11, LGI1, FAAH2, DGKI, SULF1, KCNIP4, CENPP, FAM184A, R3HDM4, PEX5L, ABCA3, ZNF600, EFR3A, IL12RB2, MANBA, KLK14, CLCN7, XKR9, BIRC6, CACUL1, TBC1D3H, PSME3IP1, RUNDC3B, LDLRAD4, AUTS2
